Gene lists read by software from the paper's tables and supplementary files (Rummagene). Names were converted to human gene symbols, whatever the organism studied; row order is not kept.

Genes (53): AKT2, APOB, ASXL1, BLM, BRCA2, CBLB, CDK12, CDK2, CSMD3, DDX3X, EPHB1, ERCC1, ESR1, EXT1, FBN3, FGFR2, FGFR3, FOXM1, GATA1, HFM1, HSD17B3, LATS2, LBR, LRP1B, MAP2K1, MLH3, MSH6, MUTYH, MYCN, NFKBIA, NRG1, NSD1, NTRK3, PAX5, PCLO, PGR, POLQ, PPP4R4, PTCH1, PTPN11, PTPRT, PZP, RAD52, RAD54L, RHBDF2, RNASEL, ROS1, SOX9, SYK, SYNE1, TMEM127, TP53, TSC1
Column: 13258_2023_1412_MOESM2_ESM.xlsx-Sheet1-Hugo_Symbol
Caption: Supplementary file2 (XLSX 17 kb)

Paper: PMC10349697
